Paper: PMC9094710
Gene lists read by software from the paper's tables and supplementary files (Rummagene). Names were converted to human gene symbols, whatever the organism studied; row order is not kept.

Column: DataSheet1.xlsx-Table_S2-Table_S2_136_apoptosis-related_genes
Caption: Click here for additional data file
Genes (136): ACTB ACTG1 AIFM1 AKT1 AKT2 AKT3 APAF1 ATF4 ATM BAD BAK1 BAX BBC3 BCL2 BCL2A1 BCL2L1 BCL2L11 BID BIRC2 BIRC3 BIRC5 CAPN1 CAPN2 CASP10 CASP12 CASP2 CASP3 CASP6 CASP7 CASP8 CASP9 CFLAR CHUK CSF2RB CTSB CTSC CTSD CTSF CTSH CTSK CTSL CTSO CTSS CTSV CTSW CTSZ CYCS DAB2IP DAXX DDIT3 DFFA DFFB DIABLO EIF2AK3 EIF2S1 ENDOG ERN1 FADD FAS FASLG FOS GADD45A GADD45B GADD45G GZMB HRAS HRK HTRA2 IKBKB IKBKG IL3 IL3RA ITPR1 ITPR2 ITPR3 JUN KRAS LMNA LMNB1 LMNB2 MAP2K1 MAP2K2 MAP3K14 MAP3K5 MAPK1 MAPK10 MAPK3 MAPK8 MAPK9 MCL1 NFKB1 NFKBIA NGF NRAS NTRK1 PARP1 PARP2 PARP3 PARP4 PDPK1 PIDD1 PIK3CA PIK3CB PIK3CD PIK3R1 PIK3R2 PIK3R3 PMAIP1 PRF1 PTPN13 RAF1 RELA RIPK1 SEPTIN4 SPTA1 SPTAN1 TNF TNFRSF10A TNFRSF10B TNFRSF1A TNFSF10 TP53 TP53AIP1 TRADD TRAF1 TRAF2 TUBA1A TUBA1B TUBA1C TUBA3C TUBA3D TUBA3E TUBA4A TUBA8 TUBAL3 XIAP

Column: DataSheet1.xlsx-Table_S3-Table_S3_Primers_sequence_for_qRT-PCR_analysis
Caption: Click here for additional data file
Genes (10): ABCC2 C1QL1 CYP4B1 DLGAP5 FBN2 HMGA2 IGF2BP3 IL1A KRT6A SFTPC

Column: DataSheet1.xlsx-Table_S4-Table_S4_64_DEARGs_between_normal_and_cancer_tissues
Caption: Click here for additional data file
Genes (64): AIFM1 AKT3 BAK1 BBC3 BCL2A1 BCL2L11 BIRC5 CAPN1 CASP12 CASP2 CASP3 CASP6 CASP8 CFLAR CSF2RB CTSH CTSK CTSO CTSS CTSV CTSW CYCS DAB2IP DDIT3 DFFB DIABLO FADD FOS GADD45A GADD45B GADD45G IKBKB IL3RA ITPR1 JUN KRAS LMNB1 LMNB2 MAPK10 NFKBIA PARP1 PARP2 PIDD1 PIK3R1 PIK3R2 PIK3R3 PMAIP1 PRF1 PTPN13 SPTAN1 TNFRSF10A TNFRSF10B TNFSF10 TP53 TRADD TRAF1 TRAF2 TUBA1A TUBA1C TUBA3D TUBA3E TUBA4A TUBA8 TUBAL3

Column: DataSheet1.xlsx-Table_S5-Table_S5_153_DEGs_between_C1_and_C2
Caption: Click here for additional data file
Genes (125): ABCC2 ACTL8 ADH1B ANLN AZU1 BIRC5 C16orf89 C1QL1 CACNA2D2 CALML3 CALY CASP14 CDC20 CDK5R2 CDKN3 CENPA CHIA CHRNA9 CKAP2L CLDN18 CLGN CNMD COL2A1 CPB2 CRABP1 CSAG1 CTSV CYP4B1 DEPDC1 DLGAP5 DLL3 E2F7 ECRG4 ELANE FAM133A FBN2 FOXD1 FOXM1 GABRA3 GAL GKN2 GNG4 H1-5 H2BC17 H3C3 HHATL HJURP HMGA2 HP IGF2BP1 IGF2BP3 IL1A IL36RN INA ITLN1 KHDC1L KIF18B KIF1A KIF2C KIF4A KLK6 KRT6A L1CAM LGI3 LRRC36 MACROD2 MAGEA1 MAGEA10 MAGEA12 MAGEA3 MAGEA6 MAGEB2 MAGEC1 MCM10 MELK MS4A15 MUCL3 MYBL2 NCAPG NEIL3 NR0B1 PADI3 PCSK2 PEBP4 PGC PI3 PIMREG PLA2G10 PLA2G1B PLA2G2A POPDC3 PRAME PRG4 RAB3B RSPO3 S100A7 S100A8 SBSN SCG3 SCGB1A1 SCGB3A1 SCGB3A2 SERPINB7 SERPIND1 SFTPC SHOX2 SKA1 SLC10A2 SLC26A9 SP8 SPDYC SPINK13 STEAP1B SUSD2 TPX2 TROAP TTK TUBB2B UBE2C UGT2B15 VGF WFDC12 WIF1 WNT16 ZNF385B
